Source: Rummagene, which extracts columns of genes from supplementary tables. Genes are given as human symbols even where the study used another organism, and not in the table's order.

Genes (14): CEACAM1, ANGPTL1, VEGFD, TIMP2, COL15A1, CXCL8, CSF3, VEGFA, TIMP3, HGF, TNMD, TNNI1, CDH5, ANGPTL4
Column: jci-133-163290-s238.xlsx-Figure_7-Figure_7G
Caption: Supporting data values

Genes (15): MMP2, COL4A2, TGFB1, ANGPTL4, VEGFC, EPHB2, VEGFA, HSPG2, ITGB3, TNMD, TGFA, CCN2, COL4A1, PDGFB, PROX1
Column: jci-133-163290-s238.xlsx-Figure_8-Figure_8C
Caption: Supporting data values

Paper: PMC10313368
